Paper: PMC11610095
Gene lists read by software from the paper's tables and supplementary files (Rummagene). Names were converted to human gene symbols, whatever the organism studied; row order is not kept.

Column: 12967_2024_5746_MOESM3_ESM.docx-0-Gen
Genes (12): DNAAF8 NAA30 CLVS1 C8orf74 MDGA2 ZNF80 SIRT5 DDX11 DNAAF5 RFLNB PIP5K1A PCDH15

Column: 12967_2024_5746_MOESM3_ESM.docx-1-Gen
Genes (14): ABCA13 NUAK2 ANKRD11 CNOT2 CUX1 ITPR2 PTPRN2 TARS3 NEDD4 FLVCR2 THOC5 RTN4 ABTB2 INPP4B

Column: 12967_2024_5746_MOESM3_ESM.docx-2-Gen
Genes (10): SMYD3 MASP1 PPP4C POLR1B NUP107 SOS1 OSBPL6 ARHGEF16 BBS4 SPTBN4
